Paper: PMC5482876 (part 1 of 2)
Gene lists read by software from the paper's tables and supplementary files (Rummagene). Names were converted to human gene symbols, whatever the organism studied; row order is not kept.

Column: 41598_2017_4356_MOESM2_ESM.xls-CIBERSORT-EnsemblID
Caption: genes distinguishing cell types, resulting in 904 genes (referred as CIBERSORT-selected markers, Supplementary Dataset **S1**)  Dataset 1
Genes (899): A2M, AASS, ABCA1, ABCA8, ABCG2, ABRACL, ACAT2, ACOT7, ACSL3, ACSL6, ACVR2A, ADAM28, ADAMTS1, ADAMTS4, ADD2, ADD3, ADGRF5, ADGRV1, ADNP, ADRA2A, AFF3, AGT, AHCYL1, AHI1, AHSA1, AKAP12, AKAP13, ALDOA, ALDOC, ALOX5AP, AMD1, AMER2, ANLN, ANP32E, ANXA1, ANXA2, ANXA5, AP1S2, APBB1IP, APOD, APOLD1, AQP4, ARAP2, ARF6, ARHGAP25, ARHGAP29, ARHGDIB, ARID2, ARL4A, ARL4C, ARMCX1, ARRDC3, ASPH, ASXL3, ATAD2, ATF3, ATF4, ATG4C, ATP13A4, ATP1A2, ATP1B1, ATP1B2, ATP1B3, ATP2B1, ATP5IF1, ATP6AP2, ATP6V1A, ATP6V1F, AURKB, AXL, B2M, B3GNT5, B3GNT7, B4GALT1, B4GAT1, BACH2, BAG3, BAG4, BASP1, BBS2, BBX, BCAN, BCAS1, BCHE, BCL10, BCL11A, BCL2A1, BEX1, BEX2, BEX3, BEX4, BEX5, BGN, BHLHE40, BHLHE41, BICC1, BLM, BLTP3B, BMPR1B, BST2, BTF3L4, BTG1, BTG2, BTG3, C10orf90, C1QA, C1QB, C1QC, C1orf54, C2orf80, C3, C3AR1, C3orf70, CA10, CA2, CALB2, CALD1, CAMK2A, CAMK2N1, CAP1, CAP2, CARMIL1, CARNS1, CASP2, CAT, CAVIN1, CAVIN2, CBFB, CBR1, CCDC50, CCK, CCL2, CCN1, CCN2, CCND2, CCNL1, CD14, CD200, CD24, CD4, CD53, CD74, CD83, CD86, CD9, CDH19, CDK1, CDK5R1, CDKN1A, CEBPD, CELF2, CELF4, CENPF, CENPU, CFL2, CH25H, CHD1, CHD7, CHGB, CHSY1, CKAP2, CKMT1B, CKS2, CLDN10, CLDN11, CLDND1, CLEC7A, CLIC4, CLMN, CLU, CMTM6, CNDP1, CNN3, CNP, CNR1, CNTN1, CNTN2, COL11A1, COL4A5, COQ10B, CORO1C, CPE, CPNE3, CREB5, CREM, CRIM1, CRISPLD2, CRMP1, CRY1, CRYAB, CSF1R, CSRP1, CSRP2, CST3, CTSB, CTSS, CX3CR1, CXADR, CXCL14, CXCL8, CYBB, DBI, DBNDD2, DCN, DCX, DDAH1, DDIT3, DDX3Y, DENND4A, DHRS9, DIO2, DLC1, DNAJB1, DOCK10, DOCK5, DPYSL3, DST, DTNA, DUSP1, DUSP10, DUSP6, DYNLT1, ECT2, EDF1, EDIL3, EDNRB, EEF1A1, EFEMP1, EGR1, EGR2, EIF3I, EIF3L, EIF4G2, ELF1, ELL2, EMP1, ENAH, ENDOD1, ENO2, ENPP2, ENTPD3, EPAS1, EPB41L2, EPHA3, ERBB3, ERBB4, ERBIN, ERMN, ETNPPL, ETS2, ETV5, EVI2A, EVI2B, EZH2, EZR, F3, FABP3, FABP7, FAM107A, FAM107B, FAM111A, FAM117B, FAM171B, FCER1G, FCGR2A, FCGR3A, FDFT1, FEZ1, FGF1, FGF12, FGF14, FGFR3, FKBP5, FN1, FNBP1L, FOLH1, FOS, FOSB, FOXG1, FOXN2, FOXP1, FPR1, FRMD4B, FRYL, FUT8, FYB1, GABBR2, GABRA1, GABRA2, GABRB1, GABRB2, GABRG1, GABRG2, GAD1, GAP43, GBP2, GCA, GFAP, GHITM, GJA1, GJB6, GLDN, GLI3, GLTP, GLUD1, GLUL, GMNN, GNAI1, GNG11, GNG2, GNG3, GNG5, GOLGA7, GOLIM4, GOT1, GPAM, GPI, GPM6B, GPR183, GPR34, GPR37, GPR37L1, GPRASP1, GPRC5B, GPSM2, GPX1, GPX4, GRAMD2B, GRIA1, GRIA2, GRIA4, GRIK2, GRM3, GSTP1, GUCY1B1, H1-2, H1-4, H2AZ1, H2BC5, HAS2, HAVCR2, HBEGF, HCLS1, HDAC2, HELLS, HEPACAM, HES1, HHIP, HIF1A, HIF3A, HIGD1B, HMGB2, HMGCR, HMGCS1, HMGN2, HMGN5, HNRNPA0, HNRNPA1, HNRNPH1, HPRT1, HSPA2, HTRA1, ICAM1, ID4, IDH1, IDI1, IFI16, IFI44L, IFITM1, IFITM2, IFITM3, IFNGR1, IFRD1, IGSF6, IL13RA1, IL1A, IL1B, IL1RAP, IL33, IL6, IL6R, ILF2, INTS6, IPCEF1, IQGAP1, IRAG1, IRAK2, IRF2BP2, ITGAV, ITGAX, ITGB8, ITIH5, ITM2A, ITM2B, ITM2C, ITPR2, JAM3, JMJD1C, JPT1, JUN, JUND, KAT2B, KCNJ10, KCNJ2, KCTD12, KCTD6, KIF5A, KLF10, KLF4, KLF6, KLF7, KLF9, KLK6, KPNA2, LAMP2, LANCL1, LAPTM5, LCP1, LCP2, LGALS1, LGALS3, LGI1, LHFPL2, LHFPL3, LHFPL6, LHX2, LIFR, LIMA1, LIMS1, LIPA, LIX1, LMO3, LPAR1, LPAR6, LPCAT2, LRIG1, LRRC4C, LRRC7, LRRK2, LSAMP, LUZP2, LYN, MAD2L1, MAG, MAGEE1, MAL, MAP1B, MAP2, MAP4K3, MAP7, MAP7D2, MAPK1IP1L, MARCKS, MARCKSL1, MBNL2, MBP, MCL1, MCM3, MDH1, MDK, MED12L, MEF2C, MEGF11, MERTK, MEX3A, MGST1, MKLN1, MLLT11, MLLT3, MMP16, MN1, MOB1A, MOBP, MOSPD2, MS4A7, MSI1, MSN, MSR1, MSX1, MT1E, MT1G, MT1M, MT2A, MT3, MYADM, MYL12A, MYL6, MYO10, MYT1L, NADK2, NAP1L2, NAP1L3, NAP1L5, NAPB, NCAN, NCAPG, NDRG3, NDUFA1, NDUFA8, NDUFC1, NDUFS5, NEBL, NECAB1, NEDD4L, NEDD9, NELL2, NET1, NEUROD6, NFIA, NFIB, NFKBIA, NFKBIZ, NHSL1, NIPAL3, NKAIN1, NKAIN2, NKAIN3, NLRP3, NNAT, NOVA1, NPC2, NPTN, NR4A2, NRCAM, NREP, NRIP3, NRSN2, NSMAF, NTM, NTRK2, NUP153, NUSAP1, NXF1, OCIAD2, OGFRL1, OLFM1, OLIG1, OLR1, OMG, OPALIN, OSTC, OXCT1, OXR1, P2RX4, P2RX7, P2RY12, P4HA1, PABPC1, PACC1, PADI2, PAFAH1B3, PAK5, PAN3, PARM1, PAX6, PBK, PBX1, PCDH15, PCDH9, PCLAF, PCMTD2, PDE8A, PDGFRA, PDLIM5, PDZD2, PEBP1, PEG3, PELI1, PER2, PEX5L, PHLDA1, PHYHIPL, PIK3C2A, PIP4K2A, PKIA, PLAAT3, PLAT, PLEK, PLEKHB1, PLEKHH2, PLLP, PLP1, PLPP3, PLTP, PLXDC2, PLXNA4, PMAIP1, PMP2, PMP22, PNMA2, PNMA8A, PNRC1, PON2, POU2F1, POU3F2, POU3F3, PPP1CB, PPP1R15A, PPP1R15B, PPP2R5E, PRC1, PRELP, PREPL, PREX2, PRNP, PSAT1, PSD2, PTBP2, PTGDS, PTN, PTPRC, PTPRD, PTPRE, PTPRZ1, PTTG1, PXDC1, PXK, QDPR, QKI, RAB31, RAB3C, RAB5A, RACK1, RANBP3L, RAP2B, RAPGEF5, RASGEF1B, RASSF2, RBMS3, RBMX, RCAN2, RDX, REEP1, REEP3, REEP5, RFTN2, RFX4, RGCC, RGS1, RGS10, RGS5, RHBDD2, RHOB, RHOU, RIDA, RIN2, RNASE1, RND3, RNF13, RPL10, RPL11, RPL13A, RPL18, RPL27, RPL29, RPL32, RPL34, RPL36, RPL37, RPL37A, RPL4, RPL5, RPL6, RPLP0, RPS11, RPS13, RPS15A, RPS19, RPS20, RPS27, RPS3, RPS3A, RPS4X, RPS5, RPS8, RTN1, RUNX1T1, RYR3, S100A10, S100A11, S100A6, S100B, SAMSN1, SARAF, SASH1, SAT1, SATB2, SBDS, SCD, SCD5, SCG2, SCIN, SCN2A, SDC4, SECISBP2L, SELPLG, SEMA3A, SEMA3C, SEMA5A, SEPTIN2, SEPTIN3, SEPTIN4, SERF2, SERINC1, SERINC5, SERPINB9, SERPINE1, SERPINE2, SERPING1, SERPINI1, SERTAD1, SETBP1, SEZ6L, SFRP1, SFXN5, SGK1, SH2B3, SH3BGRL, SHTN1, SKA2, SKIL, SLA, SLAIN1, SLC12A2, SLC15A2, SLC18B1, SLC1A2, SLC1A3, SLC1A4, SLC22A17, SLC24A2, SLC25A18, SLC25A37, SLC2A3, SLC2A5, SLC35F1, SLC38A1, SLC38A2, SLC39A12, SLC3A2, SLC44A1, SLC48A1, SLC4A10, SLC4A4, SLC6A1, SLC7A11, SLCO1A2, SLCO1C1, SLITRK2, SMARCE1, SMC2, SMC4, SNAP25, SNAP91, SNCA, SNRPN, SNTA1, SNU13, SNX10, SOCS6, SOD1, SORBS1, SORL1, SOX11, SOX4, SOX5, SOX6, SOX9, SPARC, SPARCL1, SPC24, SPOCK3, SPP1, SPRED1, SPRY2, SPTLC2, SRGAP1, SRGN, SRSF6, SSBP2, ST18, ST6GAL1, STMN1, STMN2, STOM, STON2, STRN3, STXBP1, SULF2, SULT4A1, SUMO1, SV2A, SYNE2, SYNPR, SYT1, SYT4, TAB2, TAC3, TACC1, TAGLN2, TAGLN3, TARBP1, TARS1, TCEAL2, TCEAL5, TCEAL7, TCF12, TCF7L2, TCIM, TERF2IP, TF, TGIF2, THBS1, THY1, TIPARP, TLR4, TM4SF1, TMED5, TMEM130, TMEM144, TMEM14A, TMEM165, TMEM47, TMEM52B, TMEM87A, TMEM98, TMIGD3, TMSB10, TMSB15A, TMT1A, TMX1, TNC, TNFAIP3, TNR, TOP2A, TOP2B, TP53BP2, TPD52L1, TPM1, TPST1, TPT1, TRIB1, TRIL, TRIM59, TSC22D2, TSC22D3, TSPAN7, TSPYL2, TTC28, TTLL7, TUBA1A, TUBA4A, TUBB2A, TUBB2B, TUBB4A, TUT7, TYROBP, UACA, UBE2C, UCHL1, UGT8, UHRF1, UQCRH, USP11, USP24, USP53, VAMP3, VAMP5, VCAN, VDAC3, VIM, VIP, VSNL1, WASF2, WIF1, WIPF3, WTAP, XPR1, XYLT1, YBX1, YBX3, YTHDF2, YWHAH, ZBTB18, ZC2HC1A, ZC3HAV1, ZDHHC9, ZEB1, ZFAND2A, ZFHX4, ZFP36, ZFP36L1, ZFP36L2, ZIC2, ZNF286A, ZNF738, ZNF91, ZSWIM6, ZWINT

Column: 41598_2017_4356_MOESM2_ESM.xls-CIBERSORT-geneSymbol
Caption: genes distinguishing cell types, resulting in 904 genes (referred as CIBERSORT-selected markers, Supplementary Dataset **S1**)  Dataset 1
Genes (898): A2M, AASS, ABCA1, ABCA8, ABCG2, ABRACL, ACAT2, ACOT7, ACSL3, ACSL6, ACVR2A, ADAM28, ADAMTS1, ADAMTS4, ADD2, ADD3, ADGRF5, ADGRV1, ADNP, ADORA3, ADRA2A, AFF3, AGT, AHCYL1, AHI1, AHSA1, AKAP12, AKAP13, ALDOA, ALDOC, ALOX5AP, AMD1, AMER2, ANLN, ANP32E, ANXA1, ANXA2, ANXA5, AP1S2, APBB1IP, APOD, APOLD1, AQP4, ARAP2, ARF6, ARHGAP25, ARHGAP29, ARHGDIB, ARID2, ARL4A, ARL4C, ARMCX1, ARRDC3, ASPH, ASXL3, ATAD2, ATF3, ATF4, ATG4C, ATP13A4, ATP1A2, ATP1B1, ATP1B2, ATP1B3, ATP2B1, ATP5IF1, ATP6AP2, ATP6V1A, ATP6V1F, AURKB, AXL, B2M, B3GNT5, B3GNT7, B4GALT1, BACH2, BAG3, BAG4, BASP1, BBS2, BBX, BCAN, BCAS1, BCHE, BCL10, BCL11A, BCL2A1, BEX1, BEX2, BEX3, BEX4, BEX5, BGN, BHLHE40, BHLHE41, BICC1, BLM, BLTP3B, BMPR1B, BST2, BTBD8, BTF3L4, BTG1, BTG2, BTG3, C10orf90, C1QA, C1QB, C1QC, C1orf54, C2orf80, C3, C3AR1, C3orf70, CA10, CA2, CALB2, CALD1, CAMK2A, CAMK2N1, CAP1, CAP2, CARMIL1, CARNS1, CASP2, CAT, CAVIN1, CAVIN2, CBFB, CBR1, CCDC50, CCK, CCL2, CCN1, CCN2, CCND2, CCNL1, CD14, CD200, CD24, CD4, CD53, CD74, CD83, CD86, CD9, CDH19, CDK1, CDK5R1, CDKN1A, CEBPD, CELF2, CELF4, CENPF, CENPU, CFL2, CH25H, CHD1, CHD7, CHGB, CHSY1, CKAP2, CKMT1B, CKS2, CLDN10, CLDN11, CLDND1, CLEC7A, CLIC4, CLMN, CLU, CMTM6, CNDP1, CNN3, CNP, CNR1, CNTN1, CNTN2, COL11A1, COL4A5, COQ10B, CORO1C, CPE, CPNE3, CREB5, CREM, CRIM1, CRISPLD2, CRMP1, CRY1, CRYAB, CSF1R, CSRP1, CSRP2, CST3, CTSB, CTSS, CX3CR1, CXADR, CXCL14, CXCL8, CYBB, DBI, DBNDD2, DCN, DCX, DDAH1, DDIT3, DDX3Y, DENND4A, DHRS9, DIO2, DLC1, DNAJB1, DOCK10, DOCK5, DPYSL3, DST, DTNA, DUSP1, DUSP10, DUSP6, DYNLT1, ECT2, EDF1, EDIL3, EDNRB, EEF1A1, EFEMP1, EGR1, EGR2, EIF3I, EIF3L, EIF4G2, ELF1, ELL2, EMP1, ENAH, ENDOD1, ENO2, ENPP2, ENTPD3, EPAS1, EPB41L2, EPHA3, ERBB3, ERBB4, ERBIN, ERMN, ETNPPL, ETS2, ETV5, EVI2A, EVI2B, EZH2, EZR, F3, FABP3, FABP7, FAM107A, FAM107B, FAM111A, FAM117B, FAM171B, FCER1G, FCGR2A, FCGR3A, FDFT1, FEZ1, FGF1, FGF12, FGF14, FGFR3, FKBP5, FN1, FNBP1L, FOLH1, FOS, FOSB, FOXG1, FOXN2, FOXP1, FPR1, FRMD4B, FRYL, FUT8, FYB1, GABBR2, GABRA1, GABRA2, GABRB1, GABRB2, GABRG1, GABRG2, GAD1, GAP43, GBP2, GCA, GFAP, GHITM, GJA1, GJB6, GLDN, GLI3, GLTP, GLUD1, GLUL, GMNN, GNAI1, GNG11, GNG2, GNG3, GNG5, GOLGA7, GOLIM4, GOT1, GPAM, GPI, GPM6B, GPR183, GPR34, GPR37, GPR37L1, GPRASP1, GPRC5B, GPSM2, GPX1, GPX4, GRAMD2B, GRIA1, GRIA2, GRIA4, GRIK2, GRM3, GSTP1, GUCY1B1, H1-2, H1-4, H2AZ1, H2BC5, HAS2, HAVCR2, HBEGF, HCLS1, HDAC2, HELLS, HEPACAM, HES1, HHIP, HIF1A, HIF3A, HIGD1B, HMGB2, HMGCR, HMGCS1, HMGN2, HMGN5, HNRNPA0, HNRNPA1, HNRNPH1, HPRT1, HSPA2, HTRA1, ICAM1, ID4, IDH1, IDI1, IFI16, IFI44L, IFITM1, IFITM2, IFITM3, IFNGR1, IFRD1, IGSF6, IL13RA1, IL1A, IL1B, IL1RAP, IL33, IL6, IL6R, ILF2, INTS6, IPCEF1, IQGAP1, IRAG1, IRAK2, IRF2BP2, ITGAV, ITGAX, ITGB8, ITIH5, ITM2A, ITM2B, ITM2C, ITPR2, JAM3, JMJD1C, JPT1, JUN, JUND, KAT2B, KCNJ10, KCNJ2, KCTD12, KCTD6, KIF5A, KLF10, KLF4, KLF6, KLF7, KLF9, KLK6, KPNA2, LAMP2, LANCL1, LAPTM5, LCP1, LCP2, LGALS1, LGALS3, LGI1, LHFPL2, LHFPL3, LHFPL6, LHX2, LIFR, LIMA1, LIMS1, LIPA, LIX1, LMO3, LPAR1, LPAR6, LPCAT2, LRIG1, LRRC4C, LRRC7, LRRK2, LSAMP, LUZP2, LYN, MAD2L1, MAG, MAGEE1, MAL, MAP1B, MAP2, MAP4K3, MAP7, MAP7D2, MAPK1IP1L, MARCKS, MARCKSL1, MBNL2, MBP, MCL1, MCM3, MDH1, MDK, MED12L, MEF2C, MEGF11, MERTK, MEX3A, MGST1, MKLN1, MLLT11, MLLT3, MMP16, MN1, MOB1A, MOBP, MOSPD2, MS4A7, MSI1, MSN, MSR1, MSX1, MT1E, MT1G, MT1M, MT2A, MT3, MYADM, MYL12A, MYL6, MYO10, MYT1L, NADK2, NAP1L2, NAP1L3, NAP1L5, NAPB, NCAN, NCAPG, NDRG3, NDUFA1, NDUFA8, NDUFC1, NDUFS5, NEBL, NECAB1, NEDD4L, NEDD9, NELL2, NET1, NEUROD6, NFIA, NFIB, NFKBIA, NFKBIZ, NHSL1, NIPAL3, NKAIN1, NKAIN2, NKAIN3, NLRP3, NNAT, NOVA1, NPC2, NPTN, NR4A2, NRCAM, NREP, NRIP3, NRSN2, NSMAF, NTM, NTRK2, NUP153, NUSAP1, NXF1, OCIAD2, OGFRL1, OLFM1, OLIG1, OLR1, OMG, OPALIN, OSTC, OXCT1, OXR1, P2RX4, P2RX7, P2RY12, P4HA1, PABPC1, PACC1, PADI2, PAFAH1B3, PAK5, PAN3, PARM1, PAX6, PBK, PBX1, PCDH15, PCDH9, PCLAF, PCMTD2, PDE8A, PDGFRA, PDLIM5, PDZD2, PEBP1, PEG3, PELI1, PER2, PEX5L, PHLDA1, PHYHIPL, PIK3C2A, PIP4K2A, PKIA, PLAAT3, PLAT, PLEK, PLEKHB1, PLEKHH2, PLLP, PLP1, PLPP3, PLTP, PLXDC2, PLXNA4, PMAIP1, PMP2, PMP22, PNMA2, PNMA8A, PNRC1, PON2, POU2F1, POU3F2, POU3F3, PPP1CB, PPP1R15A, PPP1R15B, PPP2R5E, PRC1, PRELP, PREPL, PREX2, PRNP, PSAT1, PSD2, PTBP2, PTGDS, PTN, PTPRC, PTPRD, PTPRE, PTPRZ1, PTTG1, PXDC1, PXK, QDPR, QKI, RAB31, RAB3C, RAB5A, RACK1, RANBP3L, RAP2B, RAPGEF5, RASGEF1B, RASSF2, RBMS3, RBMX, RCAN2, RDX, REEP1, REEP3, REEP5, RFTN2, RFX4, RGCC, RGS1, RGS10, RGS5, RHBDD2, RHOB, RHOU, RIDA, RIN2, RNASE1, RND3, RNF13, RPL10, RPL11, RPL13A, RPL18, RPL27, RPL29, RPL32, RPL34, RPL36, RPL37, RPL37A, RPL4, RPL5, RPL6, RPLP0, RPS11, RPS13, RPS15A, RPS19, RPS20, RPS27, RPS3, RPS3A, RPS4X, RPS5, RPS8, RPSA2, RTN1, RUNX1T1, RYR3, S100A10, S100A11, S100A6, S100B, SAMSN1, SARAF, SASH1, SAT1, SATB2, SBDS, SCD, SCD5, SCG2, SCIN, SCN2A, SDC4, SECISBP2L, SELPLG, SEMA3A, SEMA3C, SEMA5A, SERF2, SERINC1, SERINC5, SERPINB9, SERPINE1, SERPINE2, SERPING1, SERPINI1, SERTAD1, SETBP1, SEZ6L, SFRP1, SFXN5, SGK1, SH2B3, SH3BGRL, SHTN1, SKA2, SKIL, SLA, SLAIN1, SLC12A2, SLC15A2, SLC18B1, SLC1A2, SLC1A3, SLC1A4, SLC22A17, SLC24A2, SLC25A18, SLC25A37, SLC2A3, SLC2A5, SLC35F1, SLC38A1, SLC38A2, SLC39A12, SLC3A2, SLC44A1, SLC48A1, SLC4A10, SLC4A4, SLC6A1, SLC7A11, SLCO1A2, SLCO1C1, SLITRK2, SMARCE1, SMC2, SMC4, SNAP25, SNAP91, SNCA, SNRPN, SNTA1, SNU13, SNX10, SOCS6, SOD1, SOD2, SORBS1, SORL1, SOX11, SOX4, SOX5, SOX6, SOX9, SPARC, SPARCL1, SPC24, SPOCK3, SPP1, SPRED1, SPRY2, SPTLC2, SRGAP1, SRGN, SRSF6, SSBP2, ST18, ST6GAL1, STMN1, STMN2, STOM, STON2, STRN3, STXBP1, SULF2, SULT4A1, SUMO1, SV2A, SYNE2, SYNPR, SYT1, SYT4, TAB2, TAC3, TACC1, TAGLN2, TAGLN3, TARBP1, TARS1, TCEAL2, TCEAL5, TCEAL7, TCF12, TCF7L2, TCIM, TERF2IP, TF, TGIF2, THBS1, THY1, TIPARP, TLR4, TM4SF1, TMED5, TMEM130, TMEM144, TMEM14A, TMEM165, TMEM47, TMEM52B, TMEM87A, TMEM98, TMSB10, TMSB15A, TMT1A, TMX1, TNC, TNFAIP3, TNR, TOP2A, TOP2B, TP53BP2, TPD52L1, TPM1, TPST1, TPT1, TRIB1, TRIL, TRIM59, TSC22D2, TSC22D3, TSPAN7, TSPYL2, TTC28, TTLL7, TUBA1A, TUBA4A, TUBB2A, TUBB2B, TUBB4A, TUT7, TYROBP, UACA, UBE2C, UCHL1, UGT8, UHRF1, UQCRH, USP11, USP24, USP53, VAMP3, VAMP5, VCAN, VDAC3, VIM, VIP, VSNL1, WASF2, WIF1, WIPF3, WTAP, XPR1, XYLT1, YBX1, YBX3, YTHDF2, YWHAH, ZBTB18, ZC2HC1A, ZC3HAV1, ZDHHC9, ZEB1, ZFAND2A, ZFHX4, ZFP36, ZFP36L1, ZFP36L2, ZIC2, ZNF286A, ZNF738, ZNF91, ZSWIM6, ZWINT

Column: 41598_2017_4356_MOESM2_ESM.xls-FC10-EnsemblID
Caption: genes distinguishing cell types, resulting in 904 genes (referred as CIBERSORT-selected markers, Supplementary Dataset **S1**)  Dataset 1
Genes (1402): A1CF, A3GALT2, ABCA7, ABCA9, ABCB1, ABCG2, ABHD13, ABO, ABRA, ABTB2, ACADS, ACHE, ACKR2, ACOT11, ACP3, ACP7, ACSBG1, ACSM5, ACTA2, ACTC1, ACTG2, ACTRT3, ACVRL1, ADA2, ADAM15, ADAM33, ADAMDEC1, ADAMTS17, ADAMTS18, ADAMTSL3, ADAT2, ADAT3, ADCY4, ADGRF5, ADH1B, ADHFE1, ADIPOR1, ADM, ADPRS, ADRA1B, ADRA2A, ADTRP, AGBL2, AGMO, AGT, AHCYL1, AIFM3, AJAP1, AK8, AKNA, AKR7A3, ALDH1A2, ALDH1A3, ALDH1B1, ALDH1L1, ALDH1L2, ALG1, ALG10B, AMACR, AMELX, ANAPC1, ANG, ANKDD1A, ANKRD2, ANKRD22, ANKRD34C, ANXA1, ANXA3, APBA3, APC2, APLNR, APOBEC3D, APOC2, APOE, APOL3, APOLD1, AQP4, AQP9, ARFGAP2, ARHGAP25, ARHGAP36, ARHGAP45, ARHGDIB, ARHGDIG, ARHGEF19, ARHGEF26, ARHGEF35, ARL11, ARMC3, ARMCX3, ARMS2, ARRDC5, ARSJ, ASIP, ASPM, ASPN, ASPNAT, ATAD2, ATP10A, ATP1B2, ATP6V0A4, ATP6V1B1, ATP8B4, AURKA, AURKB, AZI2, BANK1, BAP1, BATF, BATF3, BCL3, BCL9L, BEAN1, BGN, BIN2, BIRC5, BLNK, BMAL1, BMP3, BMP4, BMP8A, BOK, BOP1, BRAP, BRIP1, BTNL9, BUB1, BUB1B, C10orf105, C11orf42, C19orf38, C19orf47, C1QA, C1QB, C1QC, C1QTNF4, C1QTNF6, C1QTNF9, C1R, C1orf146, C1orf87, C21orf58, C2CD4A, C2CD4B, C2orf15, C3, C5AR2, C6orf118, C7, C8orf88, CA11, CA4, CA7, CAGE1, CALHM5, CALR3, CAMK1G, CAPN1, CAPN12, CAPN2, CARD6, CARTPT, CASQ2, CAV2, CAVIN1, CAVIN2, CAVIN3, CBLN3, CBX8, CBY3, CCDC110, CCDC15, CCDC154, CCDC160, CCDC17, CCDC175, CCDC183, CCDC190, CCDC78, CCKBR, CCL17, CCL19, CCL8, CCN2, CCNA1, CCNB2, CCR5, CCR8, CCR9, CD14, CD163L1, CD209, CD22, CD300A, CD300C, CD300E, CD300LB, CD33, CD34, CD37, CD44, CD74, CD79B, CD93, CDA, CDC20, CDC25A, CDC25C, CDC73, CDCA5, CDCA8, CDH1, CDH15, CDH20, CDHR4, CDK1, CDK3, CDKL4, CELSR1, CENPA, CENPF, CENPH, CENPU, CEP76, CER1, CES3, CETP, CFAP263, CFAP95, CFH, CFI, CHADL, CHI3L1, CHI3L2, CHMP1A, CHRM1, CHRNA2, CHRNA5, CHST14, CHSY3, CHTF18, CIAO2A, CIMAP2, CITED1, CKAP2L, CKMT1B, CLCA4, CLDN10, CLDN11, CLDN5, CLEC12B, CLEC1A, CLEC1B, CLEC2D, CLEC4G, CLEC5A, CLIC5, CLMN, CLU, CMKLR1, CMKLR2, CMTM2, CNDP1, CNGA3, CNP, CNPPD1, CNTN2, CNTNAP3, COBLL1, COL1A1, COL24A1, COL3A1, COL4A4, COL4A6, COL5A3, COL9A3, COPS2, COQ5, CORO1A, CORT, COX4I2, COXFA4L2, CPNE7, CPXM2, CRABP1, CRIPTO, CRISP2, CRISPLD1, CRYBB1, CRYGS, CSAG1, CSF3, CSK, CTNNA3, CTSW, CTU2, CUX2, CXCL1, CXCL10, CXCL5, CXCR3, CXCR5, CXorf58, CYB561D1, CYB5R2, CYBA, CYBB, CYP19A1, CYP1B1, CYP4F11, CYP7A1, CYSLTR2, CYTH2, CYTIP, DACH1, DAGLB, DAPL1, DAPP1, DBNDD2, DCAF4, DCLK3, DCN, DCTD, DEFB118, DEFB124, DEFB135, DEFB136, DENND1C, DENND2A, DENND2D, DEPDC1, DEPDC1B, DHDH, DHRS9, DIAPH3, DLGAP3, DLGAP5, DMBT1, DMKN, DNAAF3, DNAH10, DNAH12, DNAH7, DNAJC5B, DNASE1L1, DOCK8, DOK2, DPEP2, DPM1, DPP4, DPT, DRAXIN, DRC10, DSC1, DSP, DTHD1, DTL, DTX1, DTX3L, DYRK3, E2F2, E2F3, E2F7, E2F8, EBF2, EBI3, ECM1, ECSCR, ECT2, EDAR, EDC4, EDN3, EDNRA, EDNRB, EFCAB5, EFEMP1, EFHB, EFHC2, EFNA4, EGFL6, EGFLAM, EID3, EIF4E1B, ELF4, EMCN, EME1, ENPP1, ENPP2, ENTPD2, ENTPD3, ENTREP1, EOMES, EPAS1, EPHA1, EPHX1, EPHX4, EPN1, EPOR, EPSTI1, ERBB2, ERBB3, EREG, ERG, ERMN, ERVFRD-1, ERVW-1, ESAM, ESCO2, ESM1, ESPL1, ESRP1, ETNPPL, ETV4, ETV7, EVC2, EXO1, F8, FAAP100, FAAP24, FABP2, FAM124B, FAM135A, FAM149A, FAM151A, FAM153A, FAM163B, FAM180B, FAM216B, FAM222A, FAM228A, FAM229A, FAM25C, FAM47E-STBD1, FAM91A1, FANCD2, FBLN5, FBN2, FBP1, FBXO39, FBXO47, FBXO8, FCGBP, FCGR3A, FCGRT, FCMR, FER1L5, FEZF1, FFAR1, FGD3, FGF20, FGF7, FGF8, FGFR3, FGFRL1, FGL1, FGR, FHL5, FIGNL1, FLI1, FLNA, FLVCR2, FMO2, FMOD, FOLH1, FOLR2, FOXC1, FOXC2, FOXF1, FOXF2, FOXJ2, FOXM1, FOXN4, FOXQ1, FOXS1, FPGS, FPR1, FREM2, FRMD6, FRRS1, FSCN3, FXYD3, FXYD5, FZD2, FZD8, G0S2, GABRA1, GABRA6, GABRG1, GABRG3, GAGE10, GALNT4, GALNT6, GALR1, GAS2L1, GAS2L2, GATA2, GBX1, GDF9, GDPD4, GFAP, GGACT, GGT1, GGT5, GIMAP1, GIMAP2, GIMAP6, GIP, GJA1, GJA5, GJB1, GJB2, GJB6, GJC2, GJD4, GLI1, GLI4, GLIPR1L2, GLIS1, GLIS3, GLOD5, GNA14, GNA15, GNAT1, GNRH2, GOLGA5, GOLGA8R, GPATCH3, GPC3, GPC5, GPIHBP1, GPR143, GPR149, GPR37L1, GPR39, GPR62, GPR65, GPR83, GPR87, GPRC5A, GPT, GRAMD1C, GRIK3, GRIN1, GRIN2C, GRIN3A, GRK7, GRTP1, GSK3B, GTF3A, GTSE1, GYPB, GZMA, H1-3, H1-5, H2AC14, H2AC21, H2BC10, H2BC13, H2BC9, H3C8, H4C1, H4C15, H4C5, H4C8, HAMP, HAPLN2, HAPLN3, HAUS7, HAVCR1, HAVCR2, HBG2, HCAR2, HCAR3, HCN2, HCRTR1, HCRTR2, HCST, HELLS, HESX1, HGD, HIGD1B, HIGD1C, HJURP, HKDC1, HLA-B, HLA-C, HPDL, HPGDS, HPN, HPS3, HSD17B1, HSD17B13, HSD17B6, HSF2BP, HSF4, HSPB7, HTD2, HTR1E, HTR2B, HTR5A, HTR7, ICAM1, ICAM2, ICOS, ID3, IDUA, IFFO2, IFIT1B, IFITM1, IFITM10, IFNA5, IFNK, IFT43, IGF2, IGFBP1, IGSF22, IGSF6, IKBIP, IKZF1, IL12A, IL15RA, IL18, IL1R1, IL1RN, IL20RA, IL32, IL33R, IL36R, IL4I1, IL4R, IL6, ILDR1, INAVA, INF2, INMT, INSM1, INTS9, IQGAP3, IQSEC3, IRGM, ISG15, ITGA1, ITGA7, ITGAX, ITGB3, ITGB4, ITIH2, ITIH5, IYD, IZUMO3, JAML, JCAD, JDP2, JMJD7, JMJD7-PLA2G4B, KANK4, KCNA1, KCNH6, KCNK6, KCNMB1, KDF1, KIAA1671, KIF11, KIF15, KIF17, KIF18B, KIF20A, KIF23, KIF24, KIF4A, KIF6, KIF7, KLF17, KLHL10, KLHL14, KLHL27, KLHL31, KLHL36, KLK6, KLKB1, KLRB1, KLRC4, KMO, KMT5C, KNDC1, KNL1, KNSTRN, KNTC1, KPNA7, KRABD1, KRABD5, KRTAP19-8, KRTAP20-2, KRTAP5-8, KRTCAP3, KSR2, LAMA2, LAMB3, LANCL3, LAT2, LCN12, LCNL1, LDLRAP1, LEFTY1, LFNG, LGI2, LGI4, LGSN, LIN28A, LIPN, LLGL2, LMNB2, LMNTD1, LMTK1, LOC400499, LPAR1, LPAR4, LPAR5, LRCOL1, LRMDA, LRRC19, LRRC2, LRRC32, LRRC43, LRRC51, LRRC66, LRRC69, LRRC70, LRRC74B, LRRC75A, LRRC8E, LRTM2, LTBP3, LUM, LVRN, LYLDT1, LYN, LYZ, LZTS2, MAD2L1, MAEA, MAG, MAGEC3, MAMDC2, MAN1B1, MAP3K14, MAP3K6, MAP4K2, MAPK11, MAPK8IP3, MARCHF11, MARCHF5, MARCO, MAS1, MATN3, MAX, MBNL3, MBOAT1, MCHR1, MCM2, MDFIC, MECOM, MEDAG, MEIG1, MELK, MFAP2, MGAT4B, MGST1, MIA, MIB2, MILR1, MINDY4, MINK1, MIXL1, MKI67, MKX, MMEL1, MMP19, MMP21, MMP3, MMRN1, MMRN2, MOCOS, MOCS3, MOG, MOGAT1, MPEG1, MPP4, MRAP2, MRE11, MRGPRF, MROH1, MROH7, MRPL41, MRPS31, MS4A14, MSC, MT1A, MT1H, MTCL1, MTCP1, MTHFS, MTMR12, MYBL2, MYBPC3, MYCT1, MYL3, MYL9, MYO3A, MYRF, MYZAP, NAGLU, NAGS, NANP, NARF, NAT1, NAT2, NBPF10, NCAPG, NCAPH, NCAPH2, NCBP1, NDC80, NDNF, NDUFAB1, NEDD1, NEIL1, NEIL3, NEK2, NEK7, NEURL2, NEUROD4, NFS1, NGB, NIBAN1, NINJ2, NIPAL2, NLRP14, NME4, NME9, NMNAT1, NMRK1, NMU, NODAL, NOL12, NOS3, NOSTRIN, NOTCH2NLA, NOXRED1, NPAT, NPHS1, NPIPB2, NPLOC4, NPPA, NPSR1, NRBF2, NRROS, NSMF, NT5C1B, NTF3, NTSR2, NUDT18, NUF2, NUPR2, NUSAP1, NWD1, OAF, ODAD1, OGN, OLFML2A, OPN3, OPRK1, OR10A4, OR14I1, OR1F1, OR1J1, OR1L4, OR2B11, OR2L13, OR4M1, OR51B6, OR51I1, OR56B1, OR5AP2, OR6A2, OR7C1, OR7D2, ORC1, OSGIN1, OSGIN2, OSMR, OTOS, OTUB1, OTUD7A, OTULINL, P2RX4, P2RY11, PABPC1L2B, PACSIN3, PANX1, PAPLN, PAQR5, PARP15, PARPBP, PARVG, PATE2, PATE3, PBK, PBX4, PCDHA6, PCDHGA12, PCDHGA3, PCDHGA8, PCDHGA9, PCDHGB3, PCED1B, PCLAF, PCOLCE, PCOLCE2, PCP4L1, PCSK2, PDCL2, PDE2A, PDE4C, PDGFB, PDYN, PDZK1, PDZK1IP1, PEBP4, PEX7, PF4, PGA5, PGAP3, PGCKA1, PGF, PHKA1, PI15, PIEZO1, PIGK, PIGR, PIK3CG, PIK3R6, PILRA, PIMREG, PIP, PKHD1, PLA2G12B, PLA2G5, PLAAT2, PLAG1, PLCB2, PLCB3, PLCG2, PLEKHA4, PLEKHA7, PLEKHG6, PLGLB2, PLIN1, PLIN4, PLIN5, PLK5, PLP1, PLPPR3, PLVAP, PMS1, PNLDC1, PNPLA7, POC1A, POC1B-GALNT4, POGLUT3, POLA2, POLQ, PON3, POU2AF3, PPP1R17, PPP1R1B, PPP3R2, PRC1, PRDM14, PREX2, PRG4, PRL, PRLHR, PRMT2IP, PRMT7, PRODH, PROK2, PRR13, PRR36, PRR5, PRR5L, PRSS3, PRSS35, PRX, PTAFR, PTGDR, PTGER4, PTGES, PTGES2, PTGS1, PTHLH, PTPN6, PTPN7, PTPRB, PTTG1, PTTG2, PWWP2B, PXN, PYCARD, QDPR, QRFP, R3HDM4, RAB32, RAB37, RAB3GAP2, RAB42, RAC2, RAD21L1, RANBP10, RARA, RASAL3, RASD2, RASL12, RASSF10, RBM20, RBM38, RBM43, RBPMS2, RCAN3, RCSD1, RELL2, RELN, REPIN1, RESP18, RFPL2, RGR, RGS10, RGS13, RGS5, RGS8, RHBDF2, RHBDL1, RHBDL2, RHEX, RHO, RHOD, RHOXF1, RIBC2, RLBP1, RMI2, RNASE3, RNASE6, RNF103, RNF113B, RNF125, RNF212, RNF43, ROBO4, ROPN1B, RPE65, RPL39L, RPL3L, RPS6KA1, RPTOR, RRAS, RRAS2, RRM2, RSPO2, RSPO3, RTKN, RTN4RL2, RTP4, RXFP2, RYR3, S100A10, S100G, SAA4, SAMD11, SAMD13, SAMD5, SCARA3, SCIMP, SCLY, SCN4A, SCP2D1, SCRT2, SCUBE1, SDR39U1, SDS, SECTM1, SELE, SELENBP1, SELP, SELPLG, SEMA3G, SEPTIN12, SERPINE1, SERPINF1, SERPINI2, SERTM1, SFRP2, SFRP5, SFTPC, SGCA, SGCG, SGK2, SGMS1, SGPP2, SH2D4B, SH2D5, SH3BGR, SH3RF1, SH3TC2, SHD, SHE, SIGLEC9, SIK1, SIX1, SKA3, SKAP1, SKAP2, SKIC8, SLC10A4, SLC12A5, SLC13A4, SLC13A5, SLC14A1, SLC15A5, SLC16A13, SLC1A2, SLC22A10, SLC22A2, SLC22A9, SLC25A18, SLC25A2, SLC25A43, SLC25A45, SLC25A48, SLC26A7, SLC28A1, SLC29A3, SLC2A4, SLC34A2, SLC35H1, SLC38A5, SLC38A9, SLC39A12, SLC39A13, SLC41A3, SLC45A3, SLC4A4, SLC52A3, SLC5A11, SLC66A3, SLC6A12, SLC6A13, SLC6A20, SLC7A10, SLC7A5, SLFN12, SLN, SLPI, SMC2, SMCO3, SMIM2, SMOC2, SMOX, SNAPIN, SNORC, SORCS2, SOWAHD, SOX17, SOX18, SOX7, SP140L, SPAG4, SPAG6, SPANXB1, SPANXC, SPANXD, SPATA16, SPATA22, SPHK1, SPINK13, SPINK14, SRARP, ST6GALNAC1, STAT4, STEAP3, STING1, STON1, STOX1, STPG1, STRA8, STX5, STXBP2, SUCNR1, SUDS3, SUGCT, SULT1B1, SULT1C2, SUN2, SUSD2, SUSD3, SUV39H1, SV2B, SYCP1, SYCP3, SYDE1, SYK, SYN3, SYNDIG1, SYNDIG1L, SYNE4, SYNJ2BP-COX16, SYPL2, SYT10, SYTL5, TAC3, TAMALIN, TAS1R3, TAS2R1, TAS2R3, TASL, TBATA, TBKBP1, TBX15, TBX18, TBX3, TBX6, TCN2, TDRD9, TEAD2, TECTA, TENM3, TENT5C, TESPA1, TF, TFAP2C, TFAP2D, TFF3, TFPI2, TGFB1I1, TGIF2, TGM2, THBS3, THEMIS2, TIE1, TIGIT, TIMD4, TIMELESS, TINAG, TINAGL1, TKTL1, TLL1, TLL2, TLR1, TLR5, TM4SF1, TM4SF18, TMC1, TMC2, TMCO4, TMEM139, TMEM156, TMEM169, TMEM204, TMEM217, TMEM221, TMEM229A, TMEM235, TMEM236, TMEM255B, TMEM45A, TMEM71, TMEM72, TMEM8B, TMEM95, TMPRSS12, TMPRSS3, TMT1B, TNC, TNFSF10, TNFSF14, TNFSF18, TNIP3, TNNC1, TNR, TOM1L2, TOP2A, TOR4A, TPBGL, TPCN1, TPD52L1, TPX2, TRAF3IP3, TRAPPC6A, TRDN, TREM1, TREM2, TRHR, TRIAP1, TRIM61, TRIM68, TRO, TROAP, TRPM2, TRPV2, TSHZ2, TSPAN16, TSSK6, TTC12, TTK, TTPA, TTR, TUBB1, TUT1, TWIST1, TWIST2, TXLNB, TYROBP, UBE2C, UBE2S, UBL4B, UGT8, UHRF1, ULBP3, USP50, UTS2, VAMP8, VASH2, VEPH1, VGLL3, VIP, VIT, VMO1, VPS36, VSIG4, VSTM5, VWA5B1, VWC2, VWC2L, VWDE, VWF, WAS, WBP1, WBP2NL, WDR18, WDR45B, WDR49, WDR88, WFDC3, WFDC6, WFS1, WIF1, WIPI1, WIZ, WNT11, XCL1, XPR1, YDJC, ZBBX, ZC2HC1C, ZDHHC1, ZFYVE19, ZGPAT, ZIC1, ZIC3, ZIC4, ZMYND15, ZNF180, ZNF212, ZNF257, ZNF296, ZNF366, ZNF408, ZNF425, ZNF430, ZNF485, ZNF486, ZNF490, ZNF491, ZNF492, ZNF546, ZNF584, ZNF648, ZNF688, ZNF69, ZNF697, ZNF700, ZNF728, ZNF750, ZNF805, ZNF816, ZNF860, ZNF98, ZNFX1, ZNRF2, ZP1, ZSCAN29, ZSWIM9, ZWINT
